Gene lists read by software from the paper's tables and supplementary files (Rummagene). Names were converted to human gene symbols, whatever the organism studied; row order is not kept.

Genes (7): CDKN2A, IFT74, MOB3B, TEK, TGFBR2, TLR3, ZNF135
Column: pgen.1000081.s002.xls-Homozygous_deletions-Unnamed_1
Caption: buffer (Applied Biosystems), 200 µM dNTPs, 2.0 mM MgCl2, 10 pmol each individual primer (**Table S1**)  Primer/siRNA sequences.(0.02 MB XLS)  Click here for additional data file

Paper: PMC2413204
